Gene lists read by software from the paper's tables and supplementary files (Rummagene). Names were converted to human gene symbols, whatever the organism studied; row order is not kept.

Genes (5): ATG12, ATG16L1, ATG5, ATG7, MAP1LC3A
Column: 12933_2020_Article_1107.nxml--Target
Caption: to switch to an angiogenic phenotype which has been linked to atherosclerosis and obesity [24**5**]  MiRNA regulation during obesity, their function in the cardiovascular system and their potential targets in autophagy elongation and nucleation machineryATG5ATG12ATG7ATG16L1LC3P62

Paper: PMC7488343
